Paper: PMC11399601
Source: Rummagene, which extracts columns of genes from supplementary tables. Genes are given as human symbols even where the study used another organism, and not in the table's order.

Column: mmc5.xlsx-Disease_vs_Cntrl-Unnamed_5
Genes (704): A2M AARS1 ABCC3 ABHD12 ABHD2 ABI3 ACER3 ACKR1 ACTB ACTN1 ACTR1A ACTR1B ACTR3 ADAM8 ADAM9 ADAMDEC1 ADAP2 ADGRE2 ADPRH AHNAK AHR AIF1 AKR1A1 AKR1B1 ALCAM ALOX5 AMPD3 ANKH ANPEP ANXA11 ANXA2 ANXA5 AOAH AP1B1 AP2M1 AP2S1 API5 APMAP APOBR APOC1 AQP1 ARHGAP17 ARHGAP18 ARHGAP31 ARHGDIB ARHGEF10L ARL4A ARL6IP5 ARPIN ASPH ASPN ATF3 ATF6 ATIC ATL3 ATN1 ATOSB ATP1B3 ATP2C1 ATP5MF ATP6AP1 ATP6AP2 ATP6V0A1 ATP6V1F ATRAID AXL B3GNT5 BANF1 BCAP29 BCAP31 BCAT1 BCCIP BCL11A BLOC1S1 BMAL2 BTBD1 BTG2 C12orf75 C1QA C1QB C1QC C1R C1S C1orf54 C3AR1 C5AR1 CALM3 CALR CALU CAPG CAPN2 CBX4 CCL18 CCR5 CCT3 CD101 CD151 CD1A CD1C CD276 CD3E CD4 CD44 CD58 CD59 CD63 CD79A CD81 CD84 CD86 CD9 CD93 CD99 CDC37 CDC42 CDK6 CHURC1 CLDN1 CLEC10A CLEC2B CLEC4C CLEC5A CLIC2 CLOCK CNPPD1 COBLL1 COL11A1 COL14A1 COL15A1 COL1A1 COL1A2 COL3A1 COL4A1 COL4A2 COL5A1 COL5A2 COLEC12 COLGALT1 COMMD9 COMT COPB2 CORO1A CORO1C COX7B COX8A COXFA4L3 CPM CPPED1 CPVL CREBL2 CREG1 CRIP2 CRISPLD2 CRYBG1 CRYM CSF1R CSRP1 CST7 CSTB CTNNA1 CTNNBIP1 CTNND1 CTSB CTSD CTSH CTSL CTSZ CTTNBP2NL CX3CR1 CXCL12 CXCL16 CXCL2 CXCL3 CYB5B CYFIP1 CYP2S1 CYTH4 DAB2 DAD1 DAZAP1 DBI DCLRE1B DCN DHX29 DNASE2 DOCK10 DOCK4 DOK3 DPAGT1 DPH3 DPY19L1 DPYSL2 DRAP1 DSC2 DSE DUSP10 DUSP2 DUSP23 DUSP4 DUSP5 DYNC1I2 DYNLL1 ECM1 EEF1A1 EFHD2 EGR1 EHD4 EIF4EBP1 ELK3 EMC8 EMILIN2 EMP1 ENG ENO1 ENTPD1 EPHB1 ERO1A ERP44 ESF1 ETV5 EYA3 F11R FAM110A FAM162A FCGR2B FCGR2C FCGR3A FCHO2 FHOD1 FILIP1L FKBP1A FKBP4 FLOT1 FNIP2 FPR3 FRMD4B FTL FUCA1 FXYD5 G0S2 G6PC3 GAL3ST4 GAS2L3 GASK1B GATAD1 GBP5 GGTA1 GLA GLUD1 GLUL GNAI2 GNAO1 GNB4 GNPDA1 GOLGA7 GOLIM4 GPI GPNMB GPR108 GPR137B GPR34 GPR68 GPRIN3 GRN GSN GZMB H1-0 HAVCR2 HCFC1R1 HDAC2 HDGF HDLBP HES1 HEXB HLA-DMA HLA-DMB HLA-DOA HLA-DPA1 HLA-DPB1 HLA-DQA2 HLA-DRA HLA-DRB5 HMOX1 HMOX2 HNMT HNRNPUL2 HS3ST1 HSPA5 HSPB1 IDH1 IDH2 IFI44L IFIT2 IFNGR1 IGFBP7 IGSF6 IGSF8 IL18 IL1R1 IL1RAP IL1RN IL21R IL7R IMPDH1 ING2 INSIG1 IPO5 IQGAP1 IRF4 IRF5 IRF7 ITGA5 ITGAV ITGB1 ITM2C ITPR2 JCHAIN KCNK6 KCNMB1 KCNN4 KDELR1 KIF1B KIF1C KIFC3 KLF6 KPNA3 KRT6A KYNU LACC1 LAIR1 LAMP5 LAMTOR2 LDHA LEPROT LGALS1 LGALS3 LGMN LHFPL2 LILRA4 LILRA6 LILRB1 LILRB5 LIMA1 LIMS1 LIPA LMAN2 LMNA LPAR6 LPCAT2 LRRC8C LSM4 LST1 LTBP2 LUM LYRM2 M6PR MACF1 MACROH2A1 MAF MAFB MAPK1 MARCKS MARCO MARK2 MERTK MFSD1 MGST3 MICAL2 MKNK1 MLEC MMP14 MMP19 MMP2 MMP24OS MOSPD2 MPV17 MRC1 MRPL51 MRPS23 MS4A4A MS4A6A MS4A7 MSR1 MT-ATP8 MT-CO1 MT-CO3 MT-CYB MT-ND3 MT-ND5 MT-ND6 MTA2 MTCH2 MX1 MXD1 MYADM MZB1 NAGPA NAMPT NAV1 NCEH1 NDRG2 NDUFAB1 NDUFS1 NECAP2 NECTIN2 NEDD9 NEXN NFE2L1 NFKBIE NIBAN1 NIBAN2 NIBAN3 NLN NME1 NR1H3 NRG1 NRP2 NUP58 NUTF2 OAZ2 OGFRL1 OLFML2B OLR1 ORAI1 OSTF1 OTUD1 PABPC1 PACSIN2 PALD1 PAPSS1 PAPSS2 PARL PARM1 PARP1 PCBD1 PDIA3 PDIA4 PDIA6 PDLIM1 PDLIM5 PDLIM7 PEA15 PEPD PFN1 PGK1 PHC2 PHEX PID1 PIP5K1C PKIB PKM PLA2G4A PLA2G7 PLAC8 PLAU PLBD2 PLEC PLEK2 PLEKHB2 PLGRKT PLOD1 PLTP PLXDC2 PLXNB2 PLXNC1 PLXND1 PMP22 PNPLA6 POLB POLR1F POLR2E PPA1 PPARD PPIA PPIF PPP1R15B PPP4C PPT1 PRCP PRDM1 PRKACA PROCR PRSS22 PSMB5 PSMB6 PSMD1 PSMD11 PSME3 PTAFR PTGDS PTGER4 PTGFRN PTGS1 PTMS PTPN12 PTPN6 PTPRJ PTTG1IP PXDC1 PYCARD RAB11A RAB13 RAB31 RAB32 RAB5A RAB6A RAB7B RAC1 RAC2 RALA RALB RALY RAMP2 RAP2A RASA3 RASGEF1B RB1 RBBP9 RBM38 RDH11 RDX REEP4 RGCC RGL1 RGS1 RHOC RHOG RHOQ RIN2 RNASE1 RNF13 RNF19B RNH1 RPE RPL11 RPL23 RPL27A RPL31 RPL34 RPL35A RPL37 RPS18 RPS20 RPS28 RPS8 RRAS RSU1 RTL8C RTN1 RTN4 RUBCN RUNX3 S100A10 S100A11 S100A2 S100A4 S100A6 S100B SAMSN1 SCAMP2 SCD SDC2 SDC3 SDF2L1 SELE SELENOT SELENOW SELL SERPINB6 SERPINB9 SERPING1 SETBP1 SF3B4 SFRP4 SGK1 SGPL1 SGTB SH3BGRL3 SH3BP2 SH3PXD2B SIDT1 SIGLEC10 SIRPA SLA2 SLAMF8 SLC11A2 SLC16A10 SLC25A39 SLC29A1 SLC2A3 SLC31A1 SLC32A1 SLC35A5 SLC35F2 SLC37A2 SLC38A7 SLC39A1 SLC39A8 SLC43A2 SLC43A3 SLC44A1 SLC4A7 SLC6A6 SLC75A1 SLC8A1 SLCO2B1 SMCO4 SMPD3 SNRPG SNX1 SNX12 SNX8 SOD1 SPARC SPARCL1 SPI1 SPIB SPINT1 SPINT2 SPRED1 SPRR2A SPRR2E SPRR3 SRC SRSF4 SSBP3 ST8SIA4 STAB1 STEAP3 STING1 STK38L STOM STX4 SURF4 SWAP70 SYNGR2 TAGLN2 TALDO1 TCF12 TET2 TIMM17A TIMP1 TLR1 TLR2 TLR6 TM2D2 TMBIM1 TMBIM6 TMCO1 TMEM127 TMEM147 TMEM176A TMEM176B TMEM219 TMEM50B TMEM51 TNF TNFSF12 TPM4 TPMT TPSB2 TRAF1 TRIM28 TSPAN13 TSPAN33 TSPO TSPYL2 TST TTL TTYH3 TUBA1A TUBB TUBB2A TYMP UBA1 UBAC1 UBL5 UNC5B UPF2 UQCRQ UTP6 VASH1 VASP VAT1 VDAC1 VDR VEGFA VIM VPS25 VPS28 VPS35 VPS35L WASF2 WNK1 YBX3 YIPF1 YWHAE YWHAH ZBTB18 ZEB2 ZFAT ZMIZ1 ZSWIM6 ZYX

Column: mmc5.xlsx-Resolution_vs_Disease-Unnamed_5
Genes (1017): AAMP AAR2 AARS1 ABCD1 ABHD12 ABHD6 ABI3 ACAP1 ACER3 ACIN1 ACKR1 ACOT7 ACP5 ACTB ACTN1 ACTN4 ACTR1A ACTR1B ACTR2 ADAM19 ADAM28 ADAM8 ADAMDEC1 ADAP2 ADGRE2 ADISSP AFDN AGPAT3 AIP AKNA AKT1 ALDH2 ALDOA ALOX5 ALYREF ANAPC11 ANAPC5 ANKH ANPEP ANXA11 ANXA2 ANXA6 AP1B1 AP1M1 AP1S2 AP2B1 AP2S1 AP3D1 APEX2 API5 APOBEC3A APOBEC3C APOBR AQP1 ARF3 ARHGAP1 ARHGAP25 ARHGAP30 ARHGAP31 ARHGEF2 ARL2 ARPC1A ARPC1B ARPC2 ARPC4 ASB8 ASCC2 ASPN ATAD3A ATF5 ATG4B ATN1 ATOSB ATP13A1 ATP5F1B ATP5F1D ATP5MC2 ATP5MF ATP5PB ATP5PO ATP6AP1 ATP6V0B ATP6V1F AXL B3GALT6 BAG6 BANF1 BASP1 BAX BAZ1B BCKDK BCL2L1 BCL3 BID BLOC1S1 BMS1 BRD3 BRD4 BRI3BP BSG BTF3 C11orf24 C12orf57 C1QA C1QB C1orf54 C9orf72 CACUL1 CALHM6 CALM2 CALR CAMKK2 CAPG CAPN1 CAPNS1 CAPZB CBX6 CCDC12 CCDC124 CCND1 CCNL1 CCT2 CCT3 CD101 CD14 CD151 CD1A CD274 CD276 CD36 CD4 CD40 CD46 CD55 CD59 CD74 CD81 CD86 CDC37 CDC42EP1 CDCP1 CDK11B CDK2AP2 CDS2 CEBPD CELF1 CENPB CENPX CEP170 CFL1 CHCHD2 CHLSN CHST2 CIB1 CIC CIITA CISH CLDN1 CLEC4C CLPTM1 CLPTM1L CLTA CLTC CLU CMIP CMTM7 CNDP2 CNOT9 CNPPD1 COL11A1 COL14A1 COL15A1 COL1A1 COL1A2 COL3A1 COL4A2 COMMD4 COMMD9 COMT COPE COPG1 CORO1A COTL1 COX6A1 COX7B COX8A COXFA4L3 CPM CPNE1 CPNE2 CREM CRIP2 CSF1R CSF3 CSK CSNK1D CSNK1G2 CSNK2B CSRP1 CST3 CST7 CTBP1 CTDSP2 CTNND1 CTSB CTSD CTSH CTSK CTSS CTTNBP2NL CWC15 CX3CR1 CXCL12 CXCL8 CXCL9 CXCR3 CXXC1 CYB5R3 CYBA CYBC1 CYCS CYP2S1 CYTH4 DAGLB DAPP1 DAXX DAZAP1 DBI DCAF15 DCTN1 DCTN2 DCTPP1 DDA1 DDB1 DDX39A DDX52 DDX56 DESI1 DGUOK DIS3 DLGAP4 DNAJC5 DNASE2 DNM2 DNMT1 DNPH1 DOCK2 DOK1 DOK2 DOLPP1 DOT1L DPM2 DRAP1 DSE DYNLT1 DYSF E2F3 E2F4 EBI3 ECD ECH1 ECM1 EDF1 EEF1A1 EFHD2 EGR1 EHBP1L1 EHD4 EIF1 EIF3B EIF3D EIF3F EIF3G EIF3I EIF3K EIF4A2 EIF4E2 EIF5A EIF6 ELOB ELOF1 EMC8 EML4 EMP1 ENG ENO1 ENTPD1 EPN1 ERAL1 ERGIC3 ESF1 ETV5 ETV6 EVI2B EYA3 F11R FAF2 FAM110A FAM222B FAM32A FAM89B FARSB FAU FBRS FBXL12 FCGR2B FDCSP FERMT3 FGD2 FHIP1B FHOD1 FIBP FIS1 FKBP1A FLNA FLOT1 FLOT2 FMNL1 FMNL3 FNBP1 FOXP1 FPGS FPR3 FRMD8 FSCN1 FTH1 FUNDC2 FXYD5 FZD2 G6PC3 GAA GADD45GIP1 GAK GAS6 GATAD2A GATAD2B GBP5 GCH1 GEMIN7 GFUS GIGYF1 GLIPR1 GNAI2 GNAO1 GNB1 GNB4 GNGT2 GPAA1 GPATCH4 GPI GPR108 GPR137B GPR157 GPRIN3 GPSM3 GPX4 GRAMD1A GRINA GRK2 GRN GSK3A GSN GSTP1 GYS1 H3-3B HAGH HAPLN3 HAVCR2 HCK HDGF HDGFL3 HDLBP HEG1 HEXA HIGD2A HK1 HLA-A HLA-C HLA-DMB HLA-DOA HLA-DOB HLA-DPA1 HLA-DPB1 HLA-DQA1 HLA-DQA2 HLA-DRA HLA-DRB1 HLA-E HLA-F HMG20B HMGA1 HNRNPL HNRNPUL1 HNRNPUL2 HPS1 HRH2 HS3ST1 HSPB1 HSPBP1 ID2 IDH2 IDH3G IDO1 IFIT2 IFNGR2 IGFBP5 IGFBP7 IGSF8 IKBKE IL17RA IL1RN IL21R IL2RG IL4I1 IL4R IL6R IL7R IMMT IMPDH1 INIP INO80 IP6K1 IQGAP1 IRAK1 ISG15 ISY1 ITGA5 ITGAX ITM2B ITPR2 ITPRIPL2 IWS1 JAK3 JCHAIN JPT1 JUNB KARS1 KAT6A KCNK6 KCNMB1 KCNN4 KCTD10 KHSRP KIAA2013 KIF2A KLC1 KLF10 KLF13 KPNA3 KRT14 KRT5 KRT6A KYNU LAMC2 LAMP3 LAMTOR2 LAMTOR5 LARP1 LCP1 LDHA LGALS1 LGALS9 LILRB4 LIMA1 LIMD2 LIMS1 LMAN2 LMF2 LMNA LPAR6 LRRC25 LRRC8C LSM10 LSM4 LSP1 LST1 LTB LTBR LTO1 LUM LYPLA2 LYZ M6PR MAGED2 MANF MAP3K13 MAP7D1 MAPK3 MAPKAPK3 MARK2 MAVS MBD3 MBOAT7 MBP MCL1 MCM5 MCRIP1 MDC1 MED24 MED25 METRNL METTL26 MGAT1 MGRN1 MICAL1 MICAL2 MIDN MIEF1 MKNK2 MLEC MLH1 MLLT6 MMP12 MMP14 MMP2 MOB3A MPV17 MREG MRPL28 MRPL41 MRPL51 MRPL52 MRPL55 MRPL57 MRPS23 MRPS34 MT-ATP6 MT-CO3 MT-ND3 MT-ND4L MT-ND6 MTA2 MTCH1 MTHFD1L MVB12A MVP MX2 MYDGF MYL6 MYO1F MYO9B MZT2B NAA60 NACA NAF1 NAGPA NAMPT NAV1 NCKAP5L NCOR2 NDRG2 NDUFAF3 NDUFB11 NDUFB2 NDUFB8 NDUFC1 NDUFS1 NDUFS2 NDUFS6 NDUFS8 NECAP2 NECTIN2 NELFB NET1 NF2 NFE2L1 NFIC NFKB2 NFKBIE NIBAN1 NIBAN2 NKG7 NME1 NME4 NOL4L NOMO1 NOP2 NPLOC4 NR4A2 NR4A3 NRBP1 NRM NRROS NSF NSFL1C NT5C NUBP2 NUCB1 NUCKS1 NUP88 NUTF2 OAZ2 OGFR OR2B11 ORAI1 OTUB1 OTULIN P2RY6 PA2G4 PACSIN2 PALD1 PARVG PCBD1 PCYT1A PDIA4 PDLIM1 PDLIM7 PEA15 PEF1 PELP1 PFN1 PHC2 PIP5K1C PITPNM1 PKM PKN1 PLBD2 PLCB2 PLD3 PLEC PLEK2 PLEKHB2 PLEKHM1 PLEKHM2 PLEKHO1 PLEKHO2 PLOD3 PLVAP PLXNB2 PLXND1 PMAIP1 PML PNPLA6 POLE3 POLR2E POLR2J POMP POU2F2 PPA1 PPARD PPDPF PPIA PPP1CA PPP1R14B PPP2R1A PPP4C PPT1 PRDX5 PRKACA PRKCSH PRMT1 PRMT2 PRNP PRPS1 PRR14L PRRC2A PSENEN PSMB1 PSMB2 PSMB4 PSMB5 PSMC3 PSMC4 PSMD1 PSMD11 PSMD2 PSMD3 PSME3 PSMF1 PSTPIP1 PTAFR PTGES2 PTK2B PTMS PTP4A3 PTPA PTPN1 PTPN6 PTTG1IP PUF60 PXDC1 PYCARD R3HDM4 RAB11B RAB12 RAB29 RAB31 RAB35 RAB7B RAB8A RABGAP1 RABL6 RAC1 RAC2 RALA RALGDS RALY RAMP2 RAPGEF1 RBFA RBM33 RBM42 RBX1 REEP4 RELA RELT REST RGCC RGS12 RGS19 RGS2 RHCG RHOA RHOG RIPOR1 RNF11 RNF216 RNH1 RNPEPL1 ROGDI RPL11 RPL13 RPL18 RPL26 RPL28 RPL29 RPL30 RPL35 RPL36 RPL37A RPL39 RPLP0 RPLP1 RPN1 RPS10 RPS15 RPS2 RPS23 RPS29 RPS5 RPS6KA1 RPS6KA4 RPS9 RRAGA RRAS RRBP1 RRP7A RTL8C RUBCNL RUNX3 S100A10 S100A11 S100A2 S100B SAFB2 SAMD4B SARAF SART1 SAT1 SBNO2 SCAF1 SCAMP2 SCAMP3 SCARB1 SCARF1 SCNM1 SCO2 SDF2L1 SDF4 SEC13 SEC14L1 SEC16A SELENOT SELENOW SEMA4A SEPTIN11 SEPTIN6 SEPTIN9 SERF2 SERPINA1 SERPINB6 SERPINB9 SERPINF2 SETD1B SF1 SF3A2 SF3B2 SF3B3 SF3B4 SFN SFRP4 SGK1 SGPL1 SH3BP1 SH3BP2 SH3GL1 SH3PXD2B SHFL SHISA5 SHKBP1 SIGLEC10 SIGLEC12 SIPA1 SIRAL2 SIRPA SIVA1 SLAMF1 SLAMF8 SLC11A2 SLC12A7 SLC16A3 SLC25A39 SLC2A6 SLC31A1 SLC35A5 SLC39A13 SLC3A2 SLC43A2 SLC43A3 SLC61A1 SLC75A1 SLC7A6 SLFN5 SMARCA4 SMARCB1 SMARCD2 SMC3 SMCO4 SMIM12 SNF8 SNRNP200 SNRNP70 SNRPA SNRPB SNRPC SNRPD1 SNRPF SNX12 SNX17 SNX20 SNX8 SOCS3 SPARC SPATS2L SPEN SPI1 SPINT1 SPINT2 SPOP SPRR1B SPRR2A SPRR2D SQLE SRC SREBF1 SREBF2 SREK1 SRGN SRI SRM SRP19 SRPRB SRRT SRSF4 SRSF5 SSU72 ST14 STARD3 STEAP3 STING1 STOM STRN4 STXBP2 SUGP1 SUMO3 SUPT16H SUPT5H SUSD3 SUSD6 SWAP70 SYMPK SYNE3 SYNGR2 TACSTD2 TADA3 TAF15 TALDO1 TAOK3 TAP2 TAPBP TBCB TCEA1 TCF25 TCTN3 TERF2 TERF2IP TFCP2 TFEB TGOLN2 THAP2 THRAP3 TIMM13 TIMM17B TIMMDC1 TJAP1 TLE3 TLN1 TLR6 TMBIM6 TMED3 TMED9 TMEM123 TMEM127 TMEM138 TMEM147 TMEM176A TMEM176B TMEM219 TMEM258 TMEM51 TMSB10 TNK2 TNPO2 TNRC6A TOLLIP TOR4A TP53 TPI1 TPM4 TPSAB1 TPSB2 TPT1 TRABD TRADD TRAPPC1 TRAPPC12 TRAPPC14 TRAPPC4 TRIM11 TRIM25 TRIM26 TRIM28 TRIM38 TRIR TRPV2 TSPAN14 TSPAN33 TSPO TST TUBB TWF2 TYK2 TYMP TYROBP UBA1 UBA52 UBAC1 UBE2I UBL5 UBXN4 UCK2 UCP2 UNC93B1 UPF1 UPF2 UQCR11 URM1 USP1 USP22 USP5 UTP6 VAC14 VASH1 VASP VAV1 VCAN VDAC3 VDR VIM VIRMA VKORC1 VOPP1 VPS25 VPS28 VPS35 VPS72 VSIR VWF WAS WASF2 WBP2 WDR83OS WIPI2 XPO6 XRCC6 YBX3 YDJC YIF1A YIF1B YKT6 YWHAE YWHAH YWHAZ ZBTB7A ZC3H13 ZFP36 ZKSCAN1 ZMIZ1 ZMIZ2 ZNF106 ZNF366 ZNF385A ZNF787 ZNHIT1 ZNRD2 ZSWIM4 ZYX

Column: mmc5.xlsx-Mac_subgroup_marker_genes-Unnamed_6
Genes (1313): ABCA1 ABHD15 ABHD2 ABI3 ACP5 ACSL5 ACTB ACTG1 ACTN1 ACTR2 ACTR3 ADA ADA2 ADAM10 ADAM19 ADAM28 ADAM8 ADAM9 ADAMDEC1 ADAP2 ADD1 ADD3 ADGRE2 ADGRG5 ADIPOR1 ADISSP AGFG1 AHI1 AHR AIF1 AKAP9 ALCAM ALDH2 ALDOA ALG2 ALOX5 ALOX5AP AMZ2 ANAPC16 ANKRD11 ANKRD12 ANPEP ANTXR2 ANXA1 ANXA2 ANXA5 ANXA6 AOAH AP1B1 AP3S1 APBB1IP APLP2 APMAP APOBR APOL1 APOL3 APOL6 APP AQP9 AREG ARF3 ARF6 ARHGAP17 ARHGAP18 ARHGAP26 ARHGAP31 ARHGAP5 ARID3A ARID4B ARL4A ARL4C ARL5B ARL6IP1 ARL6IP5 ARL8B ARRB2 ASAH1 ASAP1 ATF3 ATF5 ATF6 ATF7IP ATG3 ATOSA ATP13A3 ATP1B1 ATP1B3 ATP2A3 ATP2B1 ATP5F1E ATP6AP1 ATP6AP2 ATP6V1B2 ATP6V1C1 ATP6V1F ATXN10 AXL B2M B4GALT1 B4GALT5 BABAM2 BACH1 BASP1 BATF3 BBX BCL11A BCL2 BCL2A1 BCL2L11 BCL2L13 BCL3 BCL6 BHLHE40 BIN2 BLNK BNIP3L BRD2 BRD4 BRI3 BTAF1 BTG1 BTG2 BTN2A2 BZW2 C11orf58 C12orf75 C1QA C1QB C1QC C1orf162 C1orf21 C1orf54 C3AR1 C5AR1 C9orf72 CAB39 CACUL1 CACYBP CADM1 CALU CAMK2D CAPG CAPZA2 CARD16 CASP1 CASP4 CAST CAT CBFA2T3 CBL CBX4 CBX6 CCDC186 CCDC50 CCDC59 CCDC6 CCDC69 CCDC88A CCL3L3 CCL4 CCL4L2 CCND1 CCND2 CCND3 CCNG2 CCR1 CCRL2 CD14 CD163 CD164 CD1C CD1E CD2 CD226 CD2AP CD300E CD36 CD4 CD44 CD52 CD53 CD59 CD63 CD69 CD74 CD81 CD83 CD84 CD86 CD9 CD93 CD99 CDC42SE2 CDK2AP2 CDKN1A CDKN2D CDYL CEBPB CEBPD CERK CFL1 CHCHD2 CHD1 CHD9 CHML CHMP2A CHMP5 CHST2 CHSY1 CIB1 CIITA CIRBP CITED2 CLEC10A CLEC12A CLEC4C CLEC4E CLEC7A CLEC9A CLIC2 CLK1 CLNK CMTM6 CNN2 CNOT6L CNP CNPY3 COBLL1 COLGALT1 COMMD6 COMT CORO1C COTL1 COX7C COXFA4L3 CPEB4 CPM CPNE3 CPPED1 CPVL CREB5 CREBL2 CREG1 CREM CRTAP CRYBG1 CSF1R CSF2RA CSF2RB CSF3R CSGALNACT2 CSRP1 CST3 CST7 CSTA CSTB CTNNB1 CTNND1 CTSB CTSC CTSD CTSH CTSL CTSS CTSZ CUX1 CX3CR1 CXCL16 CXCL2 CXCL3 CXCL8 CXCR3 CXCR4 CXXC5 CYB5B CYB5R3 CYBB CYFIP1 CYFIP2 CYP2S1 CYRIA CYSLTR1 CYTIP DAAM1 DAB2 DAPP1 DBI DBNL DCK DDX17 DDX24 DDX5 DENND1B DERL3 DGKA DHRS7 DHTKD1 DIAPH1 DICER1 DIMT1 DIPK2A DLGAP4 DMXL2 DNAJA1 DNAJB9 DNAJC15 DNASE1L3 DOK3 DPYD DPYSL2 DRAP1 DSE DST DSTN DUSP1 DUSP2 DUSP4 DUSP5 DUSP6 DYNC1LI1 DYSF EDEM1 EEF1A1 EEF1B2 EEF2 EEIG2 EFHD2 EGLN3 EGR1 EHD1 EHD4 EIF2AK4 EIF3H EIF4A2 EIF4A3 EIF5 EIF6 ELL2 ELOVL5 EMB EMILIN2 EMP1 EMP3 ENPP1 ENSA ENTPD1 EPB41L3 EPHB1 ERAP2 EREG ERICH1 ERN1 ERP29 ETS1 ETS2 ETV3 ETV6 EZR F13A1 FAM110A FAM53C FBL FBRSL1 FBXL5 FBXO27 FCER1A FCER1G FCGR2A FCGR2B FCGR2C FCGR3A FCGRT FCHSD2 FCN1 FDFT1 FEZ2 FGD4 FGL2 FGR FILIP1L FKBP15 FKBP1A FLOT2 FLT3 FMNL3 FNBP1 FNBP4 FNDC3B FNIP2 FOS FOSL2 FOXN2 FOXN3 FOXO3 FPR1 FPR3 FRMD4B FSCN1 FTH1 FTL FXYD5 FYB1 FYN FYTTD1 G0S2 G3BP2 GABARAPL1 GADD45A GADD45B GAPT GAS6 GAS7 GASK1B GBP2 GCA GCC2 GCSAM GDI2 GGA2 GGNBP2 GGTA1 GIMAP4 GLA GLG1 GLIPR2 GLO1 GLRX GLS GLUL GMFG GNA12 GNAI3 GNAO1 GNAQ GNAS GNB1 GNG7 GNL3 GNPDA1 GNS GPAT3 GPCPD1 GPR132 GPR137B GPR157 GPR183 GPR65 GPR84 GPRIN3 GPX4 GRAMD1B GRB2 GRN GRSF1 GSAP GSN GSTO1 GSTP1 GZMB H3-3B HAVCR2 HBEGF HCK HDAC9 HERPUD1 HEXB HEXIM1 HGSNAT HIF1A HIGD1A HINT1 HIPK3 HIVEP1 HK1 HLA-A HLA-B HLA-C HLA-DMA HLA-DMB HLA-DOA HLA-DOB HLA-DPA1 HLA-DPB1 HLA-DQA1 HLA-DQA2 HLA-DQB1 HLA-DQB2 HLA-DRA HLA-DRB1 HLA-DRB5 HLA-E HMGA1 HMGN1 HMOX1 HNMT HNRNPA0 HNRNPA1 HNRNPDL HNRNPH1 HNRNPUL1 HPCAL1 HPS5 HS3ST3B1 HSD17B11 HSDL2 HSP90AA1 HSP90AB1 HSP90B1 HSPA1A HSPA5 ICAM1 ID2 IDO1 IDS IER2 IER3 IER5 IFFO1 IFI44L IFI6 IFITM2 IFITM3 IFNGR1 IFNGR2 IFRD1 IGF2R IGSF6 IKZF1 IL10RA IL13RA1 IL17RA IL18 IL1A IL1B IL1R2 IL1RN IL2RG IL3RA IL7R IMPDH1 INPP4A INPP5D INSIG1 IQGAP1 IQGAP2 IRAK3 IRF1 IRF2BP2 IRF4 IRF7 IRF8 IRS2 ISCU ITCH ITGA5 ITGAL ITGAM ITGAX ITGB2 ITM2B ITM2C ITPR2 IVNS1ABP JAML JARID2 JCHAIN JPT1 JTB JUN JUND KCNAB2 KCNK6 KCNMB1 KCTD12 KCTD5 KDM5A KIDINS220 KIF2A KIF5B KLF2 KLF4 KLF6 KPNA2 KRT5 KYNU LACTB LAIR1 LAMP1 LAMP2 LAMP5 LAPTM4A LAPTM5 LAT2 LCP1 LCP2 LDHA LDHB LDLRAD4 LEPROT LGALS1 LGALS2 LGALS3 LILRA4 LILRA5 LILRB1 LILRB2 LILRB3 LILRB4 LIMA1 LIMD2 LIMS1 LIPA LITAF LMAN1 LMNA LMNB1 LMO2 LPAR6 LPCAT2 LPP LPXN LRP1 LRRC25 LRRC8C LRRFIP1 LSM6 LSP1 LST1 LTA4H LTB LTBR LUC7L3 LY96 LYN LYST LYZ MACROH2A1 MAF MAFB MAFF MAGED1 MALT1 MAN1A1 MANF MAP1A MAP3K13 MAP3K2 MAP3K20 MAP3K8 MAP4K1 MAP4K4 MAPK9 MAPKAPK2 MAPRE2 MARCKS MARCKSL1 MBNL1 MCL1 MCOLN2 MCTP1 MDFIC MDN1 MEF2A MEF2C MEF2D MEGF9 METTL9 MFSD1 MGAT1 MGAT4A MID1IP1 MKNK1 MKNK2 MLF2 MMP14 MMP19 MMP9 MNDA MOB1B MOB3A MORF4L2 MPEG1 MPP1 MRC1 MS4A4A MS4A6A MS4A7 MSL2 MSN MT-CO1 MT-CO2 MT-CYB MT-ND1 MT-ND2 MT-ND3 MT-ND4L MT-ND5 MT-ND6 MTMR6 MX1 MXD1 MYL12A MYL12B MYL6 MYO1E MYO1F MZB1 N4BP2 N4BP2L1 NAAA NABP1 NACA NAGK NAMPT NAP1L1 NAV1 NCF2 NCF4 NCOA4 NCOA7 NDFIP1 NDRG1 NDRG2 NDUFS4 NDUFS5 NET1 NFATC2 NFATC2IP NFIC NFIL3 NFKB1 NFKBIA NFKBIE NFKBIZ NFX1 NIBAN1 NIBAN2 NIBAN3 NIN NINJ1 NLRP3 NOP56 NOP58 NPC2 NPM1 NPTN NR3C1 NR4A2 NR4A3 NRARP NRG1 NRP1 NSMCE3 NUCB2 NUCKS1 NUCLEOLIN NUMB NUS1 OAZ2 ODC1 OFD1 OGA OGFRL1 OGT OLFML2B OLR1 OSM OSTC OSTM1 OTUD1 P2RY13 P2RY14 PABPC1 PACS1 PACSIN1 PACSIN2 PAG1 PAK1 PALD1 PARK7 PARM1 PARP1 PARP14 PBX3 PCM1 PDLIM5 PDLIM7 PEA15 PEBP1 PECAM1 PER1 PFDN2 PFKFB2 PFKFB3 PFN1 PGD PHACTR1 PHEX PHYKPL PICALM PID1 PIK3AP1 PIK3CB PIK3CD PIK3CG PIK3R1 PILRA PIM1 PIM2 PIM3 PIP4K2A PKIB PKM PLAC8 PLAU PLAUR PLBD1 PLD3 PLD4 PLEKHA2 PLEKHM3 PLIN2 PLP2 PLSCR1 PLXDC2 PLXNC1 PMAIP1 PMEPA1 PNKD PNN PNPLA8 PNRC1 POLB POLR1F POLR2A POU2F2 PPA1 PPHLN1 PPIF PPM1G PPM1K PPP1R10 PPP1R14B PPP1R15A PPP1R15B PPP2R5C PPT1 PRCP PRDM1 PRKACA PRKAR2B PRKCB PRKCD PRNP PRPF38B PRXL2A PSAP PSMB9 PSME1 PTAFR PTBP3 PTGDS PTGER4 PTGS2 PTK2B PTMA PTMS PTP4A1 PTP4A2 PTPN1 PTPN12 PTPN22 PTPRC PTPRE PXDC1 QKI QSOX1 R3HDM4 RAB11A RAB11FIP1 RAB1A RAB20 RAB29 RAB31 RAB32 RAB7B RAB8B RABGAP1L RAC1 RAC2 RACK1 RALA RALB RAP1GDS1 RAP2A RAPGEF1 RASD1 RASSF2 RASSF3 RASSF4 RASSF5 RB1 RBBP6 RBM3 RBM38 RBM39 RBM47 RBM6 RBMS1 RBPJ RCSD1 RDH11 REL REPIN1 RERE RFTN1 RGCC RGS1 RGS10 RGS2 RHEX RHOB RHOG RHOQ RILPL2 RIPK2 RIPOR2 RNASE6 RNASET2 RNF11 RNF13 RNF130 RNF138 RNF145 RNF19B RNF213 RNF5 RPL10 RPL10A RPL11 RPL13 RPL13A RPL14 RPL18 RPL18A RPL19 RPL22 RPL23 RPL24 RPL26 RPL27 RPL27A RPL28 RPL29 RPL3 RPL31 RPL32 RPL34 RPL35 RPL35A RPL36 RPL37 RPL37A RPL39 RPL4 RPL5 RPL6 RPL7A RPL8 RPLP0 RPLP1 RPLP2 RPN2 RPS11 RPS12 RPS13 RPS14 RPS15 RPS15A RPS16 RPS17 RPS18 RPS19 RPS2 RPS20 RPS21 RPS23 RPS24 RPS25 RPS27A RPS28 RPS29 RPS3 RPS3A RPS4X RPS5 RPS6 RPS6KA3 RPS6KA4 RPS7 RPS8 RPSA RRBP1 RTL8C RTN1 RTN3 RUBCN RUBCNL RUNX2 RUNX3 RXRA S100A10 S100A11 S100A4 S100A6 S100A8 S100A9 S100B SAMHD1 SAMSN1 SARAF SAT1 SBDS SCAMP5 SCARB2 SCPEP1 SCRN1 SDCBP SEC11C SEC14L1 SEC16A SEC61B SEC61G SECTM1 SEL1L3 SELENOF SELENOS SELL SELPLG SEMA7A SEPHS1 SEPTIN11 SEPTIN6 SEPTIN9 SERPINA1 SERPINB1 SERPINB6 SERPINB9 SERPINF1 SF1 SFPQ SFT2D1 SFT2D2 SGK1 SGPL1 SH2B3 SH3BGRL3 SH3BP4 SH3KBP1 SHD SHTN1 SIDT1 SIRPA SKI SLA SLA2 SLAMF7 SLAMF8 SLC15A4 SLC16A3 SLC1A4 SLC1A5 SLC20A1 SLC25A37 SLC25A6 SLC2A1 SLC2A3 SLC31A1 SLC35A2 SLC35E1 SLC38A1 SLC39A1 SLC43A2 SLC43A3 SLC44A2 SLC46A3 SLC7A5 SLC7A7 SLC8A1 SLCO2B1 SLFN11 SMAP2 SMC6 SMIM14 SMIM3 SMPD3 SNAP29 SND1 SNX10 SNX2 SNX20 SNX3 SNX6 SNX9 SOCS3 SOD2 SON SORL1 SOX4 SP110 SPATS2L SPCS1 SPCS3 SPECC1 SPI1 SPIB SPINT2 SPN SPRED1 SRGN SRP14 SRPRA SRRM2 SRSF11 SRSF2 SRSF5 SRSF6 SRSF7 SSBP3 SSH2 SSR3 SSR4 ST3GAL1 ST3GAL2 ST6GALNAC4 STAB1 STAT1 STING1 STK17B STK38L STMN1 STOM STRBP STX11 STXBP2 SUB1 SULF2 SUPT5H SWAP70 SYAP1 SYK SYNGR2 TACC1 TACSTD2 TAF7 TAGAP TAGLN2 TALDO1 TAMALIN TAP2 TAPBP TARBP1 TBC1D4 TBXAS1 TCF3 TCF4 TENT4B TES TET2 TFEC TGFBI TGFBR2 TGIF1 TGOLN2 THAP2 THBD THEMIS2 TIMP1 TIMP2 TIPARP TKT TLR10 TLR2 TLR4 TLR7 TM9SF2 TMBIM1 TMED10 TMED2 TMEM109 TMEM123 TMEM127 TMEM14A TMEM14C TMEM167A TMEM176A TMEM176B TMEM184B TMEM33 TMEM50A TMSB10 TMSB4X TMX1 TNFAIP2 TNFAIP3 TNFAIP8 TNFRSF10B TNFRSF1A TNFRSF1B TNFRSF21 TNFSF10 TNFSF13B TOB1 TOB2 TOMM7 TPI1 TPM2 TPM3 TPMT TPT1 TRAF1 TRAM1 TREM1 TRERF1 TRIB1 TRIM14 TRIM22 TRIM44 TRMT112 TSLIG3B TSPAN13 TSPAN14 TSPAN3 TSPAN33 TSPO TSPYL2 TTC3 TTYH3 TUBA1A TUT4 TXN TXNDC12 TXNIP TYROBP UBA52 UBAC1 UBC UBE2D1 UBE2D2 UBE2J1 UCP2 UGCG ULK1 USP11 USP24 USP36 USP7 UVRAG VAC14 VAMP2 VAMP3 VAMP8 VAPA VASH1 VASP VAV3 VCAN VCL VDR VEGFA VEGFB VIM VMP1 VPS35 VSIR WAS WDFY2 WDFY4 WIPF1 WNK1 WSB1 WTAP XBP1 XCR1 YBX3 YME1L1 YPEL5 YWHAH YWHAQ YWHAZ ZBTB10 ZBTB18 ZBTB21 ZC3H12A ZC3HAV1 ZDHHC17 ZDHHC20 ZDHHC7 ZEB2 ZFAND5 ZFAT ZFP36 ZFP36L1 ZFP36L2 ZMIZ1 ZMYM2 ZNF267 ZNF331 ZNF366 ZNF385A ZNF706 ZNRF2 ZSWIM6
